Paper: PMC8789201 (part 2 of 2)
Source: Rummagene, which extracts columns of genes from supplementary tables. Genes are given as human symbols even where the study used another organism, and not in the table's order.

Column: JEM_20211295_DataS1.xlsx-SLP76_CD4-prey; JEM_20211295_DataS1.xlsx-SLP76_CD4-names_primary
Genes (24): CALML3, CCT3, CD6, GRAP2, GRB2, HLA-DQB1, ITGAM, LAT, LCP2, MAP4K1, MX1, NAGK, NCK2, PAX6, PLCG1, UBASH3A, VAV1, YWHAB, YWHAE, YWHAG, YWHAH, YWHAQ, YWHAZ, ZBED1

Column: JEM_20211295_DataS1.xlsx-SLP76_CD8-prey; JEM_20211295_DataS1.xlsx-SLP76_CD8-names_primary
Genes (19): CD6, DBNL, FYB1, GRAP, GRAP2, GRB2, LCP2, MAP4K1, NCK1, PLCG1, PRRC2A, SKAP1, VAV1, YWHAB, YWHAE, YWHAG, YWHAH, YWHAQ, YWHAZ

Column: JEM_20211295_DataS1.xlsx-VAV1_CD4-prey; JEM_20211295_DataS1.xlsx-VAV1_CD4-names_primary
Genes (6): ANKLE2, GRAP2, GRB2, LCP2, MX1, VAV1

Column: JEM_20211295_DataS1.xlsx-VAV1_CD8-prey; JEM_20211295_DataS1.xlsx-VAV1_CD8-names_primary
Genes (6): CCT3, GRAP2, GRB2, LCP2, SOS1, VAV1

Column: JEM_20211295_DataS1.xlsx-ZAP70_CD4-prey; JEM_20211295_DataS1.xlsx-ZAP70_CD4-names_primary
Genes (13): CD247, CD3D, CD3G, CD5, CD74, HLA-DQB1, HLA-DRA, LDHB, LMNA, PRRC2A, SNAP23, UBASH3A, ZAP70

Column: JEM_20211295_DataS1.xlsx-ZAP70_CD8-prey
Genes (15): ACTC1, ARPC2, ARPC5, CD247, CD3D, CD3E, CD3G, CD5, FLNA, GAPDH, HSPB1, LCK, MYO1E, PRRC2A, ZAP70

Column: JEM_20211295_DataS1.xlsx-ZAP70_CD8-names_primary
Genes (14): ARPC2, ARPC5, CD247, CD3D, CD3E, CD3G, CD5, FLNA, GAPDH, HSPB1, LCK, MYO1E, PRRC2A, ZAP70

Column: JEM_20211295_DataS1.xlsx-LAT_CD4-prey
Genes (27): ARHGEF6, COPB2, DBT, DDOST, DTX3L, FMNL1, GIMAP1, GLB1, GRAP, GRAP2, GRB2, HK1, INPP5D, LAT, LCP2, MAGT1, MX1, PIK3R1, PLCG1, PRRC2A, PTPN1, SNX1, SOS1, STAT1, SUN2, TAPBP, THEMIS

Column: JEM_20211295_DataS1.xlsx-LAT_CD4-names_primary
Genes (26): ARHGEF6, COPB2, DBT, DDOST, DTX3L, FMNL1, GIMAP1, GLB1, GRAP2, GRB2, HK1, INPP5D, LAT, LCP2, MAGT1, MX1, PIK3R1, PLCG1, PRRC2A, PTPN1, SNX1, SOS1, STAT1, SUN2, TAPBP, THEMIS

Column: JEM_20211295_DataS3.xlsx-SLP76_CD4_DASATINIB-prey
Caption: SLP-76–GRAP2 interaction, which is independent of LCK activity (Fig. 3, B and C; and **Data S3**)  lists the bait–prey interactions identified in the SLP-76 interactomes of human primary CD4+ T cells in presence or absence of dasatinib treatment  Click here for additional data file
Genes (841): AARS1, ABLIM1, ACAA1, ACACA, ACADVL, ACTB, ACTBL2, ACTC1, ACTG1, ACTG2, ACTN1, ACTN4, ACTR2, ACTR3, ADA, ADD1, ADD3, ADGRE5, ADRM1, AGPAT5, AHNAK, AIMP2, ALB, ALDOA, ALYREF, ANKRD44, ANXA1, ANXA2, ANXA6, ANXA8L1, AP3D1, APBB1IP, APMAP, APOA1, APOD, APOL2, ARCN1, ARF3, ARG1, ARHGAP11A, ARHGAP25, ARHGAP30, ARHGAP45, ARHGAP9, ARHGEF1, ARHGEF6, ARL6IP5, ARPC1B, ARPC2, ARPC3, ARPC4, ARPC5, ARPC5L, ASAH1, ASPRV1, ASS1, ATAD3A, ATAD3B, ATL3, ATP1A1, ATP1B3, ATP2A3, ATP2B4, ATP5F1A, ATP5F1B, ATP5F1C, ATP5F1D, ATP5MF, ATP5MG, ATP5MK, ATP5PB, ATP5PD, ATP5PO, ATXN2L, AZGP1, B2M, BACC1, BAG2, BAX, BCAP31, BCLAF1, BLMH, BRMS1L, BST2, C3, CALM3, CALML3, CALML5, CALR, CALU, CAMK2G, CAND1, CANX, CAP1, CAPN2, CAPZA1, CAPZA2, CAPZB, CASP14, CAT, CBLB, CBR1, CBX3, CCDC88C, CCT2, CCT3, CCT4, CCT5, CCT7, CCT8, CD2, CD247, CD28, CD38, CD3D, CD3E, CD3G, CD4, CD44, CD48, CD5, CD59, CD6, CD74, CD99, CDC42, CDS2, CDSN, CELF2, CEP131, CFL1, CHCHD3, CHDH, CHMP4B, CHTOP, CKAP4, CKB, CLIC3, CLINT1, CLPX, CLTC, CLU, CNBP, CNN2, COPA, COPB1, COPB2, COPG1, COPZ1, CORO1A, COTL1, COX4I1, COX6C, COXFA4, CPA4, CPT1A, CRNN, CSE1L, CSTA, CSTB, CTSA, CTSD, CYC1, DAPK3, DARS1, DBN1, DBNL, DBT, DCD, DDB1, DDOST, DDX17, DDX3X, DDX5, DDX6, DENND1C, DHX15, DHX9, DLD, DLST, DNAJA1, DNAJA2, DNAJB11, DNAJB6, DOCK10, DOCK2, DOCK8, DPP4, DSC1, DSC3, DSG1, DSP, DSTN, DTX3L, DYNC1I2, DYNLL2, EBP, ECM1, EEF1A1, EEF1D, EEF1G, EEF2, EFHD2, EIF2S1, EIF4A1, EIF4A3, EIF4E, EIF4G1, EIF5A, ELAVL1, ELMO1, ELOC, EMD, ENO1, EPPK1, EPRS1, ERC1, ERMP1, ERP44, ESYT1, EVL, EVPL, EZR, FABP5, FAM107B, FAM120A, FAM162A, FAM25G, FASN, FAU, FBL, FBXW11, FGA, FGB, FGG, FKBP4, FLG, FLII, FLNA, FLNB, FLOT1, FMNL1, FSCN1, FUBP1, G3BP2, GANAB, GAPDH, GBP5, GDI2, GGCT, GGH, GIMAP1, GLB1, GLG1, GLIPR2, GNAI2, GNB1, GNB2, GPI, GRAP2, GRB2, GRPEL1, GSDMA, GSN, GSTM3, GSTP1, GTF2I, GYG1, GZMA, GZMK, H1-10, H1-2, H1-3, H1-5, H2AC14, H2AC20, H2AZ2, H2BC13, H2BC26, H3C15, H4C1, HADHA, HADHB, HAGH, HAL, HBB, HCLS1, HDAC1, HIGD1A, HK1, HK2, HLA-A, HLA-B, HLA-C, HLA-DQB1, HLA-DRA, HLA-DRB1, HMGB1, HMGB2, HMOX1, HMOX2, HNRNPA1, HNRNPA2B1, HNRNPA3, HNRNPAB, HNRNPC, HNRNPF, HNRNPH1, HNRNPH3, HNRNPK, HNRNPL, HNRNPM, HNRNPU, HNRNPUL1, HP, HP1BP3, HSP90AA1, HSP90AB1, HSP90B1, HSPA1B, HSPA5, HSPA8, HSPA9, HSPB1, HSPD1, HSPE1, HSPH1, HUWE1, IDE, IFI16, IFITM1, IKZF1, IL16, IL36G, ILF2, ILF3, IMMT, ING4, INPP5D, IQGAP1, IQGAP2, ISG15, ITGA3, ITGA4, ITGAL, ITGAM, ITGB2, ITGB7, IVL, JUP, KHDRBS1, KHSRP, KIAA1671, KIF11, KIF21B, KIFC1, KLK7, KPLCE, KPNB1, KPRP, KTN1, LACTB, LAMP2, LAMTOR1, LANCL1, LASP1, LCE3D, LCK, LCN1, LCP1, LCP2, LDHA, LDHB, LGALS1, LGALS3, LGALS3BP, LGALS7, LIMA1, LIMD2, LMAN1, LMAN2, LMNA, LMO7, LORICRIN, LRCH3, LRCH4, LRRC59, LRRFIP1, LRRFIP2, LSM12, LSP1, LTF, LUZP1, LYZ, M6PR, MACF1, MAP4, MAP4K1, MAP7D1, MARK2, MATR3, MBOAT7, MCCC1, MCCC2, MIF, MKI67, MLEC, MPRIP, MT-CO2, MT-CO3, MTCH2, MTDH, MVP, MX1, MX2, MYH10, MYH14, MYH9, MYL12A, MYL12B, MYL6, MYO18A, MYO18B, MYO1B, MYO1C, MYO1D, MYO1F, MYO1G, MYO5A, MYO9B, NAGK, NAP1L1, NAP1L4, NAPA, NCCRP1, NCK1, NCKIPSD, NDRG1, NDUFA10, NDUFA9, NDUFB9, NDUFS1, NDUFS3, NEDD9, NFATC2, NFKB1, NME2, NONO, NPM1, NUCLEOLIN, NUFIP2, OAS2, OCIAD1, OCIAD2, OGDH, P4HB, PABPC1, PALM2AKAP2, PC, PCBP1, PCBP2, PCCA, PCCB, PCM1, PCMT1, PDIA3, PDIA6, PDLIM1, PDLIM2, PFN1, PGAM1, PGAM5, PGK1, PGM2, PHB1, PHB2, PHGDH, PIP, PITPNB, PKM, PKP1, PLA2G4D, PLCG1, PLEC, PLEKHG3, PLG, PLP2, PLS3, PNP, POF1B, POLDIP3, PPIA, PPIB, PPL, PPP1CA, PPP1CB, PPP1R12A, PPP1R12C, PPP1R18, PPP1R9B, PPP2R1A, PPP2R2A, PPP3CB, PPP6C, PPP6R1, PPP6R3, PPT1, PRDX1, PRDX2, PRDX6, PRKACB, PRKAR1A, PRKDC, PRPF40A, PRRC2A, PSD4, PSMA1, PSMA2, PSMA3, PSMA4, PSMA5, PSMA6, PSMA7, PSMB1, PSMB4, PSMB8, PSMB9, PSMC1, PSMC2, PSMC3, PSMC4, PSMC5, PSMC6, PSMD1, PSMD11, PSMD13, PSMD2, PSMD3, PSMD4, PSMD6, PSMD7, PSME1, PSME2, PTBP1, PTPN1, PTPRC, PTPRCAP, PXN, PYGB, RAB10, RAB11A, RAB14, RAB1B, RAB21, RAB27A, RAB5C, RAB6A, RAB7A, RAB8A, RAB8B, RAC2, RACK1, RALY, RAN, RANBP1, RAP1A, RAP1B, RASAL3, RAVER1, RBBP4, RBBP7, RBM14, RBM25, RBM33, RBMX, RCN2, RCSD1, REEP5, RELA, RFLNB, RHOA, RHOG, RNASE7, RNF213, RNPS1, RPA1, RPA2, RPA3, RPL10, RPL10A, RPL11, RPL12, RPL13, RPL13A, RPL14, RPL15, RPL17, RPL18, RPL18A, RPL19, RPL21, RPL22, RPL23, RPL23A, RPL24, RPL26, RPL26L1, RPL27, RPL27A, RPL28, RPL29, RPL3, RPL31, RPL32, RPL34, RPL36, RPL36AL, RPL37A, RPL38, RPL4, RPL5, RPL6, RPL7, RPL7A, RPL8, RPL9, RPLP0, RPLP2, RPN1, RPN2, RPS10, RPS11, RPS12, RPS13, RPS14, RPS15A, RPS16, RPS17, RPS18, RPS19, RPS2, RPS20, RPS21, RPS23, RPS24, RPS25, RPS26, RPS27, RPS27A, RPS27L, RPS29, RPS3, RPS3A, RPS4X, RPS5, RPS6, RPS7, RPS8, RPS9, RPSA, RRAS2, RRBP1, RRM2B, RTN4, RUVBL1, RUVBL2, S100A11, S100A14, S100A16, S100A7, S100A8, S100A9, S100P, SAMHD1, SAMM50, SAP18, SAR1A, SAR1B, SBSN, SCAMP3, SCFD1, SDF2L1, SDHA, SDHB, SEC11A, SEC13, SEC16A, SEC22B, SEC61B, SEC61G, SEPTIN1, SEPTIN9, SERPINB12, SERPINB13, SERPINB3, SERPINB4, SERPINB5, SERPINB7, SET, SF1, SF3A3, SFN, SFXN1, SH2D3C, SH3BGRL3, SIPA1, SIPA1L1, SLC25A1, SLC25A11, SLC25A20, SLC25A3, SLC25A5, SLC25A6, SLC2A3, SLC3A2, SLC7A5, SMAP2, SNRPD2, SNRPD3, SPCS1, SPCS2, SPECC1L, SPG11, SPIN4, SPRR2A, SPTAN1, SPTBN1, SQOR, SQSTM1, SRP14, SRP72, SRPRB, SRSF1, SRSF7, SSH2, SSR1, SSR4, ST13, STAT1, STIM1, STIP1, STOM, STOML2, STXBP2, SUB1, SUCLG1, SUGT1, SUN2, SURF4, SVIL, SYNE2, TAGLN2, TAP1, TAP2, TAPBP, TARDBP, TBL2, TCP1, TECR, TES, TF, TGM1, TGM3, THRAP3, TIMM50, TKT, TLN1, TMED10, TMED2, TMED9, TMOD3, TMPO, TMX1, TMX4, TOMM20, TOMM40, TOR1AIP1, TOR4A, TPI1, TPM1, TPM3, TPM4, TPP1, TPRN, TPT1, TRA, TRA2B, TRAT1, TRB, TREX2, TRIM28, TUBA1B, TUBA1C, TUBA4A, TUBB, TUBB2B, TUBB4B, TUFM, TWF1, TWF2, TXN, TXNDC5, TYMP, UBAP2L, UBASH3A, UBR4, UBR5, UCHL5, UGGT1, UNC13D, UQCRC1, UQCRC2, USP5, UTP4, VAMP3, VAMP8, VAPA, VAPB, VASP, VAV1, VCL, VCP, VDAC1, VDAC2, VDAC3, VIM, VTN, WDR1, XRCC5, XRCC6, YBX1, YOD1, YTHDF2, YTHDF3, YWHAB, YWHAE, YWHAG, YWHAH, YWHAQ, YWHAZ, ZAP70

Column: JEM_20211295_DataS3.xlsx-SLP76_CD4_DASATINIB-names_primary
Genes (776): AARS1, ABLIM1, ACAA1, ACACA, ACADVL, ACTB, ACTBL2, ACTG1, ACTG2, ACTN1, ACTN4, ACTR2, ACTR3, ADA, ADD1, ADD3, ADGRE5, ADRM1, AGPAT5, AHNAK, AIMP2, ALB, ALDOA, ALYREF, ANKRD44, ANXA1, ANXA6, AP3D1, APBB1IP, APMAP, APOA1, APOD, APOL2, ARCN1, ARG1, ARHGAP11A, ARHGAP25, ARHGAP30, ARHGAP45, ARHGAP9, ARHGEF1, ARHGEF6, ARL6IP5, ARPC1B, ARPC2, ARPC3, ARPC4, ARPC5, ARPC5L, ASAH1, ASPRV1, ASS1, ATAD3A, ATAD3B, ATL3, ATP1A1, ATP1B3, ATP2A3, ATP2B4, ATP5F1A, ATP5F1B, ATP5F1C, ATP5F1D, ATP5MF, ATP5MG, ATP5MK, ATP5PB, ATP5PD, ATP5PO, ATXN2L, AZGP1, B2M, BACC1, BAG2, BAX, BCAP31, BCLAF1, BLMH, BRMS1L, BST2, C3, CALML3, CALML5, CALR, CALU, CAND1, CANX, CAP1, CAPN2, CAPZA1, CAPZA2, CAPZB, CASP14, CAT, CBLB, CBX3, CCDC88C, CCT2, CCT3, CCT4, CCT5, CCT7, CCT8, CD2, CD247, CD28, CD38, CD3D, CD3E, CD3G, CD4, CD44, CD48, CD5, CD59, CD6, CD74, CD99, CDC42, CDS2, CDSN, CELF2, CEP131, CFL1, CHCHD3, CHDH, CHMP4B, CHTOP, CKAP4, CKB, CLIC3, CLINT1, CLPX, CLTC, CLU, CNBP, COPA, COPB1, COPB2, COPZ1, CORO1A, COTL1, COX4I1, COX6C, COXFA4, CPA4, CPT1A, CRNN, CSE1L, CSTA, CSTB, CTSA, CTSD, CYC1, DAPK3, DARS1, DBN1, DBNL, DBT, DCD, DDB1, DDOST, DDX17, DDX5, DDX6, DENND1C, DHX15, DHX9, DLD, DLST, DNAJA1, DNAJA2, DNAJB11, DOCK10, DOCK2, DOCK8, DPP4, DSC1, DSC3, DSG1, DSP, DSTN, DTX3L, DYNC1I2, EBP, ECM1, EEF1D, EEF1G, EEF2, EFHD2, EIF2S1, EIF4A3, EIF4E, EIF4G1, EIF5A, ELAVL1, ELMO1, ELOC, EMD, ENO1, EPPK1, EPRS1, ERC1, ERMP1, ERP44, ESYT1, EVL, EVPL, FABP5, FAM107B, FAM120A, FAM162A, FASN, FAU, FBL, FBXW11, FGA, FGB, FGG, FKBP4, FLG, FLII, FLNB, FLOT1, FMNL1, FSCN1, FUBP1, G3BP2, GANAB, GAPDH, GBP5, GGCT, GGH, GIMAP1, GLB1, GLG1, GLIPR2, GNAI2, GNB1, GPI, GRAP2, GRB2, GRPEL1, GSDMA, GSN, GSTM3, GSTP1, GTF2I, GYG1, GZMA, GZMK, H1-10, H1-2, H1-3, H1-5, H4C1, HADHA, HADHB, HAGH, HAL, HBB, HCLS1, HIGD1A, HK1, HK2, HLA-DQB1, HLA-DRA, HMGB1, HMGB2, HMOX1, HMOX2, HNRNPA2B1, HNRNPA3, HNRNPAB, HNRNPF, HNRNPH1, HNRNPH3, HNRNPK, HNRNPL, HNRNPM, HNRNPU, HNRNPUL1, HP, HP1BP3, HSP90AA1, HSP90AB1, HSP90B1, HSPA5, HSPA8, HSPA9, HSPB1, HSPD1, HSPE1, HSPH1, HUWE1, IDE, IFI16, IFITM1, IKZF1, IL16, IL36G, ILF2, ILF3, IMMT, INPP5D, IQGAP1, IQGAP2, ISG15, ITGA3, ITGA4, ITGAL, ITGAM, ITGB2, ITGB7, IVL, JUP, KHDRBS1, KHSRP, KIAA1671, KIF11, KIF21B, KIFC1, KLK7, KPLCE, KPNB1, KPRP, KTN1, LACTB, LAMP2, LAMTOR1, LANCL1, LASP1, LCE3D, LCK, LCN1, LCP1, LCP2, LDHA, LDHB, LGALS1, LGALS3, LGALS3BP, LGALS7, LIMA1, LIMD2, LMAN1, LMAN2, LMNA, LMO7, LORICRIN, LRCH3, LRCH4, LRRC59, LRRFIP1, LRRFIP2, LSM12, LSP1, LTF, LUZP1, LYZ, M6PR, MACF1, MAP4, MAP4K1, MAP7D1, MARK2, MATR3, MBOAT7, MCCC1, MCCC2, MIF, MKI67, MLEC, MPRIP, MT-CO2, MT-CO3, MTCH2, MTDH, MVP, MX1, MX2, MYH10, MYH14, MYH9, MYL12A, MYL6, MYO18A, MYO18B, MYO1B, MYO1C, MYO1D, MYO1F, MYO1G, MYO5A, MYO9B, NAGK, NAP1L1, NAP1L4, NAPA, NCCRP1, NCK1, NCKIPSD, NDRG1, NDUFA10, NDUFA9, NDUFB9, NDUFS1, NDUFS3, NEDD9, NFATC2, NFKB1, NONO, NPM1, NUCLEOLIN, NUFIP2, OAS2, OCIAD1, OCIAD2, OGDH, P4HB, PABPC1, PALM2AKAP2, PC, PCBP1, PCCA, PCCB, PCM1, PCMT1, PDIA3, PDIA6, PDLIM1, PDLIM2, PFN1, PGAM5, PGK1, PGM2, PHB1, PHB2, PHGDH, PIP, PITPNB, PKM, PKP1, PLA2G4D, PLCG1, PLEC, PLEKHG3, PLG, PLP2, PLS3, PNP, POF1B, POLDIP3, PPIA, PPIB, PPL, PPP1CA, PPP1CB, PPP1R12A, PPP1R12C, PPP1R18, PPP1R9B, PPP2R1A, PPP3CB, PPP6C, PPP6R1, PPP6R3, PPT1, PRDX1, PRDX2, PRDX6, PRKAR1A, PRKDC, PRPF40A, PRRC2A, PSD4, PSMA1, PSMA2, PSMA3, PSMA4, PSMA5, PSMA6, PSMB1, PSMB4, PSMB8, PSMB9, PSMC1, PSMC2, PSMC3, PSMC4, PSMC5, PSMC6, PSMD1, PSMD11, PSMD13, PSMD2, PSMD3, PSMD4, PSMD6, PSMD7, PSME1, PSME2, PTBP1, PTPN1, PTPRC, PTPRCAP, PXN, PYGB, RAB10, RAB14, RAB21, RAB27A, RAB5C, RAB6A, RAB7A, RAB8A, RAB8B, RACK1, RALY, RAN, RANBP1, RAP1B, RASAL3, RAVER1, RBBP4, RBM14, RBM25, RBM33, RCN2, RCSD1, REEP5, RELA, RFLNB, RHOG, RNASE7, RNF213, RNPS1, RPA1, RPA2, RPA3, RPL10, RPL10A, RPL11, RPL12, RPL13, RPL14, RPL15, RPL17, RPL18, RPL18A, RPL19, RPL21, RPL22, RPL23, RPL23A, RPL24, RPL26, RPL26L1, RPL27, RPL27A, RPL28, RPL29, RPL3, RPL31, RPL32, RPL34, RPL36, RPL37A, RPL38, RPL4, RPL5, RPL6, RPL7, RPL7A, RPL8, RPL9, RPLP2, RPN1, RPN2, RPS11, RPS12, RPS13, RPS14, RPS15A, RPS16, RPS17, RPS18, RPS19, RPS2, RPS20, RPS21, RPS23, RPS24, RPS25, RPS27, RPS27L, RPS29, RPS3, RPS3A, RPS4X, RPS5, RPS6, RPS7, RPS8, RPS9, RPSA, RRAS2, RRBP1, RRM2B, RTN4, RUVBL1, RUVBL2, S100A11, S100A14, S100A16, S100A7, S100A8, S100A9, S100P, SAMHD1, SAMM50, SAP18, SAR1A, SAR1B, SBSN, SCAMP3, SCFD1, SDF2L1, SDHA, SDHB, SEC11A, SEC13, SEC16A, SEC22B, SEC61B, SEC61G, SEPTIN1, SEPTIN9, SERPINB12, SERPINB13, SERPINB3, SERPINB4, SERPINB5, SERPINB7, SF1, SF3A3, SFN, SFXN1, SH2D3C, SH3BGRL3, SIPA1, SIPA1L1, SLC25A1, SLC25A11, SLC25A20, SLC25A3, SLC25A5, SLC3A2, SLC7A5, SMAP2, SNRPD2, SNRPD3, SPCS1, SPCS2, SPECC1L, SPG11, SPIN4, SPTAN1, SPTBN1, SQOR, SQSTM1, SRP14, SRP72, SRPRB, SRSF1, SRSF7, SSH2, SSR1, SSR4, STAT1, STIM1, STIP1, STOM, STOML2, STXBP2, SUB1, SUCLG1, SUGT1, SUN2, SURF4, SVIL, SYNE2, TAGLN2, TAP1, TAP2, TAPBP, TARDBP, TBL2, TCP1, TECR, TES, TF, TGM1, TGM3, THRAP3, TIMM50, TKT, TLN1, TMED10, TMED2, TMED9, TMOD3, TMPO, TMX1, TMX4, TOMM20, TOMM40, TOR1AIP1, TOR4A, TPI1, TPM1, TPM3, TPM4, TPP1, TPRN, TPT1, TRA2B, TRAT1, TREX2, TRIM28, TUBA1C, TUBA4A, TUBB, TUFM, TWF1, TWF2, TXN, TXNDC5, TYMP, UBAP2L, UBASH3A, UBR4, UBR5, UCHL5, UGGT1, UNC13D, UQCRC1, UQCRC2, USP5, UTP4, VAMP8, VAPA, VAPB, VASP, VAV1, VCL, VCP, VDAC1, VDAC2, VDAC3, VIM, VTN, WDR1, XRCC5, XRCC6, YBX1, YOD1, YTHDF2, YTHDF3, YWHAB, YWHAE, YWHAG, YWHAH, YWHAQ, YWHAZ, ZAP70
